Paper: PMC11647207
Source: Rummagene, which extracts columns of genes from supplementary tables. Genes are given as human symbols even where the study used another organism, and not in the table's order.

Column: can-24-0830_table_s2_suppst2.pdf-0-Autophagy_related_genes
Genes (26): AKT1S1, ATG101, ATG12, ATG13, ATG14, ATG16L1, ATG3, ATG5, ATG9A, BECN1, DEPTOR, MAP1LC3B, MLST8, MTOR, PIK3C3, PRKAA1, PRKAB1, PRKAB2, PRKAG1, PRKAG2, PRKAG3, RB1CC1, RPTOR, ULK1, UVRAG, WIPI2

Column: can-24-0830_table_s4_suppsf4.pdf-0-Antigen-presenting_genes
Genes (14): B2M, CD81, FSCN1, HLA-A, HLA-C, HLA-DRA, HLA-DRB1, HLA-E, IL12A, IRF7, ISG15, PSMB10, TAP1, TAPBP

Column: can-24-0830_table_s4_suppsf4.pdf-0-Interferon-induced_genes
Genes (8): GBP2, GBP5, GBP7, IFI35, IFI44, IRF2, IRF7, ISG15
